Paper: PMC5029741
Source: Rummagene, which extracts columns of genes from supplementary tables. Genes are given as human symbols even where the study used another organism, and not in the table's order.

Column: oncotarget-07-24778.nxml--A_Univariable_analysis_for_all_13_genes_in_the_original_panel
Caption: GeneAKR1B1ALX1RASSF1ATM6SF1
Genes (13): AKR1B1, ALX1, APC, CCND2, GPX7, GSTP1, MAL, MGMT, NDRG2, RARB, RASSF1, SCGB3A1, TM6SF1
